Paper: PMC13628291
Gene lists read by software from the paper's tables and supplementary files (Rummagene). Names were converted to human gene symbols, whatever the organism studied; row order is not kept.

Column: v1.xml-TABLE_1-Gene
Genes (7): HSPA2, INHBE, PRM2, CREB3L3, ASNS, SREBF1, EDEM1
